Paper: PMC3514599
Gene lists read by software from the paper's tables and supplementary files (Rummagene). Names were converted to human gene symbols, whatever the organism studied; row order is not kept.

Column: v1.xml-Table_2-Gene
Genes (16): ABCA4 APOE B3GLCT C3 CETP CFH CFI COL8A1 FBLN5 LIPC RAD51B SLC16A8 TGFBR1 TIMP3 TNFRSF10A VEGFA
